Paper: PMC10326843
Gene lists read by software from the paper's tables and supplementary files (Rummagene). Names were converted to human gene symbols, whatever the organism studied; row order is not kept.

Column: Table1.XLSX-Supplementary_Table_1-Unnamed_5
Caption: Click here for additional data file
Genes (29): ARFGEF2 ARNT BACH2 CHCHD6 CLEC16A COG6 COLEC10 CYP2S1 FADS2 FAT3 FOXP1 GATA2 GATA3 HINT1 HLA-DQB1 IL2RA IL33 MCM2 RIC1 ROPN1B SCEL SEC61B SLC9A4 SMTNL2 TFAP2C TMCC1 TMEM232 TSLP ZEB2

Column: fgene-14-1195213.pdf-0-Gene
Genes (11): CTSK HLA-DQA1 HLA-DRB1 HLA-DRB5 IL18RAP IRF1 KIF3A P4HA2 RAPGEF6 SLC22A5 TNFRSF18

Column: fgene-14-1195213.pdf-1-Gene
Genes (8): ALOX15 ARRB2 AXL FOXK1 HLA-DQA2 HLA-DQB1 HLA-DQB2 TAP2
